Paper: PMC11179580
Gene lists read by software from the paper's tables and supplementary files (Rummagene). Names were converted to human gene symbols, whatever the organism studied; row order is not kept.

Column: mmc1.pdf-0-MMP1
Genes (7): MMP3 MMP13 MMP12 MMP2 MMP9 MMP10 MMP8
